Paper: PMC13720130
Gene lists read by software from the paper's tables and supplementary files (Rummagene). Names were converted to human gene symbols, whatever the organism studied; row order is not kept.

Column: 41420_2026_3277_MOESM7_ESM.xlsx-Sheet1-GeneID
Genes (922): NDE1 MYL4 COX7A1 HSPE1 RNASEH2A NPPC RMDN3 IL6ST CENPL CENPA MAPK12 RAD51AP1 KCNH1 PLIN2 WNT7B BHLHE40 HLA-C CENPE FASN CKMT2 CEBPB SH3BGR DNAJB9 ADIG GREM1 ADIPOR2 SIRT6 SOX12 TCN2 TXN2 PTK2 RPS15 FBN2 COL1A1 RASSF2 GPAT4 COL3A1 LPL PGLYRP1 NGFR PROM1 ILK ATP2A1 GSTM2 HLA-DQB2 QDPR AGT NOTCH1 MYH4 CEP55 KIF23 KIFC1 TAP1 MYL6B KCNJ8 MYH7 ITIH5 ADCY9 COL5A2 NFE2L2 PHYH BMP2 FN1 AIFM1 IFT80 FBL CLU ERAP1 RB1 IGF1 NF1 CXCL10 HIF1A CKB CSF1 BMP7 MGLL CDC6 SOX9 CHRNA1 LEF1 ITM2B RUNX2 COQ3 PGAM2 HBEGF TALDO1 GABBR1 ISG15 SLC19A1 HLA-DQA2 GDPD2 ERBB3 BAMBI TNN DMD CDC20 CCL8 MCM7 CDC7 NRP1 IDH1 SQOR FGF2 GSTM1 ASF1A DHH NDUFS3 AK1 MEF2A CYGB FFAR4 RDH14 GPX1 MAGED2 EPHX2 SOWAHC CD70 SLC25A1 ADAM12 IL4 DHRS7B DNAJC13 HDAC7 KIFC3 DNAI3 PTGS1 PVR ITGAV PDPN GADD45A GSTM4 DLX5 CRYAB KIF15 MFAP2 APOE TNFSF18 TKT PTCD3 DDX21 HP1BP3 GPX2 SMAD3 CD40LG ACADM LSP1 PDE4DIP GH1 SOD1 CASQ1 KIF14 LARGE1 TIMP1 NOS2 CACNG1 SCP2 ANGPT1 HLA-DQB1 HPX GSTA1 HP QPCT TXN CCDC47 CD200 IGFBP6 HRC ABCA1 IARS1 ZHX3 FUT4 WNT11 CHEK1 ANKRD2 DHX9 IFNGR1 HAVCR2 GAS6 CSF2 ALCAM CCNG2 PRKACA TNF MSX1 RORB SCARB1 PRDX4 TGFB1 MYF6 TSC2 SKI CRIM1 SCUBE2 RTN3 PSEN2 HTRA3 PIM3 G3BP2 EPHB3 AMELX SORBS1 IL3RA UBC MTCH2 THY1 WWTR1 SPC25 SGCA SLC1A5 RRBP1 SDHC SPAG5 TPM2 ECH1 RIT1 ATP5PO CP LRP5 PTGS2 TNFSF4 AURKB CHI3L1 MSX2 IDH3G ESYT1 BDKRB2 SYNGR2 OIP5 TXNRD2 DMPK IGFBP4 SNCG DDX5 MYH11 EGR2 JAGN1 ATL2 CD276 CCL7 TENT5A LIPE ITSN1 COL6A1 HLA-DQA1 NNT LDB3 ACTN3 CTF1 BMPR2 RNF11 ACVR1 VEGFB SLC6A8 SUFU IL6R ZWINT SGO2 TEAD4 CDC45 SDHB CASQ2 CTNNB1 GADD45B FGF23 SFRP1 ENO3 NBR1 IL11 STAT3 DENND2B MGST3 SMAD4 ECHS1 CACNA1H IGFBP2 ACADS STOM NCAPH HSD17B4 MYBPC3 SNRNP200 SLC27A1 ITGB5 COL6A2 MB MS4A1 UQCRC1 PPP1R3C CIITA RETN SSPN SERF1A ACTN2 NOCT SEMA7A SH2B1 HLA-A COX7B WNT3A GHRHR HOXA2 APLP2 MYOC FKBP1B MYOZ1 CCL2 GDF10 BCKDHA LOX PLPP3 PRDX3 STAT5A AKT2 MRAS DAPK2 ID3 MSI1 FOXM1 PKIA UCK1 RIOX1 PDCD4 NEK2 GPX3 CDK6 CXCR4 PHF11 TNC CIDEA CD34 WWOX APEX1 UFL1 IFNG ALB COL11A2 GHITM PDGFA CXCL12 RREB1 TPM3 ERAP2 HGF PICK1 FBN1 ESRRA SOX8 HAND2 ACTA1 CFTR HLA-DRA REEP1 NANOG ARL4A ELOVL6 CALR DDR2 FIGNL1 CDCA3 SPP1 BAZ2A TRPS1 FAH TIMP2 SCD AREG DHRS7 MYLK PRG2 CTHRC1 ACLY HLA-B MEN1 CSRP3 FGFR2 IHH TPM4 PTGER3 CBFB ME1 HDAC5 SPARC SNAI2 MYOG ALDH2 KIF18A NOX4 MAPK14 SUCO IGF2 DLD PREB PHLDB1 TNFRSF21 ITGA11 CXCL8 H2AX CFD BCL2L13 FDPS CD19 SHOX2 FGFR1 MYH9 BGLAP LPCAT3 REEP5 SCHIP1 ENPP2 CD47 SCUBE3 PPM1B CDKN2C REEP6 BMP3 AXIN2 RIOK3 PTCH1 ALDOA ACVR2A BUB1 GLI2 UQCR11 VKORC1 PTGIS DCN PTP4A3 TNNT1 MKX IDO1 JAG1 F3 SELENOP SMO COX8A CCL3 BIRC5 RRAS2 ID4 PTHLH ACO2 CCND2 ANGPTL4 RSL1D1 CXCL1 GLI3 GSTO2 AEBP1 GSS SMAD5 FLII GSTA4 CHCHD10 SATB2 SORBS3 SULT1A1 PHB1 IFI16 LGALS3 WNT3 SERPINA5 GSTP1 AURKA NUF2 CPXM1 NQO1 ATF4 MYL11 YAP1 COMP TMEM119 MMP2 HLA-DPB1 ANPEP NKIRAS1 CCNA2 TPX2 GABARAPL2 DRAM2 OMD MRAP HIRA AGL SIRT2 PSMC2 GBE1 BIN1 CHUK LRP3 DLAT CHRD CCNB1 PDLIM7 GPAM CKS2 IFNGR2 BAG1 CYP24A1 SMAD7 SMTN FBXO5 TWIST2 HDAC4 CEBPA ABLIM1 ALDH1A1 S100A4 COX6A1 KIF4A CDK1 FGF9 KLF5 LOXL2 KIF20A GSTK1 AGPAT3 TNFSF9 MEF2C JUNB PF4 ITGB1 ITGA6 VEGFA CD27 TNNC2 RYR1 TRPM4 ACHE IGFBP3 PTH1R COQ5 SPTAN1 ETFB PPARG FZD4 TRIP13 SYNCRIP NOG LPIN1 CD44 GAA JAK1 PRNP NDUFAB1 CD274 PRDX5 GDF2 ACVR2B CREB1 MYH2 DNAJC15 UCP2 VCAN CAMK2B NDUFA5 THBD APLNR TST NID2 KLF4 SIRT7 TANK SHH AKT1 MCCC1 PTTG1 IL1B CXCL16 OSTN TMEM53 GSTO1 CNN3 CD74 RAB34 HNRNPC NELL1 TAPBP LGR4 APOH B2M PRKD1 CCN2 BMI1 COL15A1 ORM1 MYL3 ASPM PFKL SPARCL1 KIT CPT2 MRPL15 SOX5 PPFIA4 PDIA3 COL4A2 SLCO2A1 COQ9 DBT ACOX1 UQCR10 GPHN HLA-G PMP22 MAP4K3 MYBBP1A POSTN HADH CDKN1A ELMOD3 OLR1 SLN CX3CR1 EFS MCM2 LAMA4 PFKM PC HEMGN SMIM1 COL1A2 BMPR1A WNT4 COL14A1 NR1I3 HLA-DRB5 IL6 DES FANCI BLVRB TPD52L1 COX6A2 RRM2 CAV3 TF C3 PVALB MAPK11 IFRD1 CDCA8 AGRN KIF2C JUND HNRNPU MYBPH SDC1 PLXNB2 GSTA2 ICAM1 HLA-DPA1 TAP2 DECR1 CCN4 MELK SUCLG1 GNAO1 MYH3 ADAR CLTC SEMA4D APP LGALS1 C3AR1 ACTC1 RSPO2 CYP4B1 RANBP3L CHRNG ATF2 CD36 SALL4 ADIPOQ SLC25A10 PYGM PPP1R15B CD151 MAPRE3 GPX4 LAMA2 ADCY6 MYOM2 AK2 CAT TNMD LTF OCEL1 TP63 MAD2L1 CHRNB1 VAV2 CANX FABP3 MYH1 KIF11 SMOC1 DGAT1 BORA IBSP MYO1C APOD SGCD FERMT2 SGCG AGA TNNI2 DPP4 MRC2 LRPAP1 IMMT PEMT EGR1 LGR5 VIPR1 MYL2 CMBL CDCA2 CXCR1 PLK4 YWHAG EFEMP2 GJA5 TOB1 TNNT3 SOX6 LEP EPCAM STC2 SOD3 PRDX1 HSPB2 SERPINE1 SPEG PTPRC ATP6AP1 EIF4A2 LUM LIFR TWIST1 GRPEL1 GSTZ1 HLA-DRB1 ALPL TGFA ATP1B3 VEGFC ARAF COL4A1 NPNT LGALS9 RBMX FZD1 CD96 TNFAIP6 TOP2A CKM MYC FXYD1 SPHK1 MDH2 CRAT NGF RETSAT AQP1 MYL7 PEX14 JAM2 NAV2 SMAD6 DDT CLEC5A SCX IGFBP5 IL10 SIRT1 CTNNBIP1 NLRC5 MAP2K6 SOX4 FHL2 SVEP1 FASLG PDCD1LG2 CD38 NECTIN2 IL33 FOXO4 BCL2 SOX11 PENK NT5E CD302 LIMD1 BMP6 ACSL1 CCNB2 GSN ANLN UBQLN1 CXCL6 MYOM1 STAT1 BCL6 HSPB8 CEACAM6 TMEM64 TXNRD1 CREB3L1 PFKFB3 NES CXCL2 POR AKT3 CAVIN1 ICOSLG EPHA2 SNAI1 PGM1 SVIL ITGB4 RTP4 JAG2 TNNC1 SAMM50 CITED1 TWSG1 PRC1 TCAP GSR SPDEF PPP3CA BMPR1B GLIS1 ATP5F1B CCL5 TP53INP2 NABP1 CS FHL1 IL13 MEF2D POU5F1 REST BMP4 FSTL1 FGFBP1 STC1 CYC1 SMC2 IGFBP7 CLIC1 PRDX2 TNNI1 CAV1 NDUFB7 SLC66A3 CTSK CMPK1 TNNT2 HMOX1 CCN1 WNT10B GTPBP4 ESPL1 TTK CAVIN2 MTARC2 CDH13 CD24 PBK CYBB ECT2 GPD2 UQCRQ FAM20C ATRAID MYL1 JAK2 EGF IGFBP1 MYH8 SLC5A6 KCNH2 VTN GLI1 SFRP2 DTNA BCAP29 NMT1 PAK3 FST REXO1 CEBPD ACAA2 PXDN RNASE4 NOS1 ABCB8 MIGA2 SMAD1 GSK3B NCAM1 ITGA7 UCMA BDNF VDR LTC4S TCIRG1 ACADL COL6A3 IDH3A LIF HIBCH BUB1B IFITM1 FABP4 SOX2 SP7 SND1 DHCR7 TAGLN FOXO3

Column: 41420_2026_3277_MOESM7_ESM.xlsx-Sheet1-Name
Genes (920): CYC1 JAK2 PRG2 NDUFS3 TAPBP DTNA SLN ITIH5 MGLL ADCY6 MCM2 TCAP EGR2 SMIM1 ID4 KIF18A MYF6 THBD PDIA3 TNNI1 FDPS REEP1 CD276 BMPR1B LTC4S PVALB SIRT1 IGF1 PEMT PTPRC COL4A1 ACADL HLA-DRB4 RTP4 PXDN CYP24A1 HSPB8 CYGB DDT JUND FOXM1 LRP3 COL6A1 DHRS7B MELK TP53INP2 ERAP1 PLK4 LPCAT3 BUB1B HP BCL2 ICOSLG REXO1 TNC SH3BGR PMP22 LARGE1 UBC HP1BP3 SDHB HLA-DQB1 CAMK2B NDUFA5 GDF2 TXNRD1 HMOX1 HRC SPEG COL14A1 SCD H2AX IFT80 WNT7B NQO1 FGFBP1 QDPR ACOX1 PDE4DIP NT5E SIRT7 GHRHR CCDC47 CTHRC1 ERAP2 ITGA6 LIPE PDLIM7 FBN2 GSTA4 TWSG1 DNAJC15 OIP5 ASPM CXCR4 ATF4 CCL8 STAT3 GH1 SIRT2 RNF11 FUT4 ACTA1 TXN MIGA2 TSC2 PSEN2 FGFR2 FHL1 GLI3 ALDOA RIOK3 IDH1 SUCO TKT TRPS1 SSPN CD36 CEACAM6 MS4A1 CHRNB1 HIBCH NELL1 IGFBP2 SMAD5 EIF4A2 MRAP TENT5A ESRRA TNFSF4 CD74 BORA JAM2 FST BMP7 CD200 CREB1 MAPK14 RMDN3 ASF1A GADD45B PICK1 ME1 JAG2 NAV2 TCIRG1 PF4 GAS6 FHL2 ABCA1 IGF2 ETFB YWHAG CTNNB1 CRYAB SFRP2 ACO2 MGST3 CNN3 UFL1 SMOC1 TGFB1 FN1 BHLHE40 IFNGR2 UQCRC1 ANLN ARL4A SOX11 GDPD2 CX3CR1 CXCL16 TOB1 CREB3L1 TNN TPD52L1 BLVRB PDPN DLAT TNNT3 FASN MYH2 COL15A1 IHH SCX SEMA4D ACHE CASQ1 VTN NPNT GSTM2 SUFU BAG1 ERBB3 CEBPA CAT UCK1 BCKDHA IFNGR1 RIT1 GHITM ITSN1 TPM4 ID3 NGF SNAI1 PDCD4 MYH9 PC IL6 HLA-DPB1 PHLDB1 GLIS1 WWOX DES PRC1 AURKA WNT4 NOS1 SGO2 CSF1 MYLK COX8A STOM OCEL1 HPX ACVR1 IARS1 AK1 FLII WNT3 PENK COL6A2 SQOR KIF23 CD151 SMAD7 HSPB2 CXCR1 NECTIN2 NOCT HLA-DRB3 PPARG LRP5 BCL6 HEMGN CDCA8 MYH1 LEP PHYH ITGB4 MEF2D IFITM1 GJA5 MYL6B PPP1R3C ELOVL6 SLC25A1 DHCR7 MSX1 DMPK BIN1 SULT1A1 ACVR2A HLA-DQA2 DDX5 FKBP1B HIF1A SPDEF RB1 CTSK IMMT SLC5A6 SOX8 ANKRD2 KIF20A APLNR CPT2 SH2B1 SERPINE1 CDH13 ANPEP CD34 KCNH2 IDH3G SMAD6 PTK2 SORBS1 SLCO2A1 VDR CD70 MTCH2 FANCI CCND2 GSTK1 DPP4 STAT1 SOX4 EGF DMD CLEC5A DENND2B PROM1 TNNC1 TNFAIP6 SLC6A8 GSTA1 GPX4 GPHN CLTC COQ3 IDH3A NCAM1 SLC1A5 CD274 SGCD APOD ACVR2B NRP1 CDC7 RETSAT LGALS1 SERF1A NMT1 SERPINA5 AEBP1 MYL1 HLA-A MDH2 PKIA GPX2 IL4 EPHB3 TTK GAA GSR CDKN1A NDUFAB1 SMAD1 AGL LSP1 PIM3 CAV3 IL3RA OSTN NOTCH1 SMC2 AXIN2 CENPL ADCY9 MKX SNCG MCM7 NDUFB7 REEP5 RTN3 FGF23 SPP1 ESYT1 ABCB8 LIFR KIF15 PHF11 AGT DHH ADAM12 FBN1 LAMA2 SNAI2 HLA-B S100A4 MYOM2 DDR2 CBFB DLD PRDX1 PYGM CDC20 AQP1 NLRC5 RDH14 GSTM4 SPTAN1 GNAO1 APLP2 GBE1 C3 COL4A2 MFAP2 PAK3 CD19 TNNC2 GPX3 HAND2 TRIP13 PRDX2 MYL11 NABP1 SYNCRIP CD47 PFKL PREB LTF ITGA7 ACLY GSTA2 FIGNL1 LPIN1 MYBBP1A BDNF AKT1 IGFBP4 CRIM1 GABARAPL2 CCNG2 CXCL10 LGR4 PTCH1 MYH4 CACNA1H CXCL1 TIMP2 MYOG HGF JAK1 NKIRAS1 HLA-DQA1 SAMM50 RREB1 TANK UQCR10 ALB CSF2 GTPBP4 FGF2 PGLYRP1 GSTM1 SCUBE2 RBMX KIF4A SDHC LGALS9 TF KIFC1 MYBPC3 ADAR PTP4A3 PPM1B FABP4 SNRNP200 PFKFB3 PPP3CA RETN OLR1 EFEMP2 ENO3 LOXL2 KIFC3 MYBPH PRKD1 VIPR1 DHRS7 CKM FXYD1 ITGB1 SP7 MYH3 SCARB1 B2M C3AR1 COL11A2 ILK VCAN NEK2 PRNP POSTN CD27 CD96 PHB1 RUNX2 SHOX2 CXCL8 SKI CS COX7A1 GPAT4 ACADS PDCD1LG2 CCL7 SOD3 MRC2 SPHK1 CACNG1 LDB3 CIITA MAGED2 ITGAV CCNB1 SFRP1 IGFBP6 IFI16 FAH APOE IDO1 TXNRD2 CXCL6 MEF2A SATB2 DRAM2 SHH TMEM119 FBL SCHIP1 MAP2K6 IGFBP7 ALDH2 NR1I3 RSL1D1 TALDO1 FSTL1 MTARC2 PLXNB2 SPAG5 PRDX5 KIF2C RSPO2 HLA-DQB3 GSTP1 HOXA2 LRPAP1 BCAP29 CAV1 NOG TWIST2 CD302 AKT2 ADIPOR2 GREM1 KLF4 VAV2 IL33 ATP1B3 PVR ITGB5 PFKM AMELX SORBS3 EPHX2 COQ5 COX6A1 CXCL2 EGR1 CHEK1 CCNB2 NID2 TGFA BMI1 LUM SOX6 ZHX3 APOH HAVCR2 COX7B NPPC CTNNBIP1 HDAC7 PTTG1 FZD4 WWTR1 MYL4 MEN1 SVIL MYL7 UQCR11 CCN2 ZWINT ATP5F1B CLU COL6A3 TWIST1 CHI3L1 ALDH1A1 DDX21 CXCL12 RRBP1 RASSF2 KIF14 IL10 AGRN DNAJB9 TNMD GSS GPAM ADIG SDC1 POR TNNT1 BMPR2 GSTO1 IL13 TNFSF9 HTRA3 NDE1 HLA-DPA1 MAP4K3 POU5F1 ATRAID CD24 AIFM1 SMAD4 PTGS1 VKORC1 TP63 ITGA11 MCCC1 DNAI3 HLA-G NF1 ANGPTL4 CDCA3 MYO1C CANX ENG PTGS2 GSN JAGN1 EFS PGAM2 HDAC5 CSRP3 KCNH1 TCN2 COL5A2 MYH7 STAT5A UBQLN1 CENPA NGFR FGF9 NES CHRNG TNFSF18 HSD17B4 SOWAHC PRDX3 IGFBP3 ATP2A1 NNT FABP3 HIRA CAVIN1 LGR5 TRPM4 BMP6 ECT2 RIOX1 CTF1 SCUBE3 RPS15 CCNA2 TPM3 PTGIS SOX5 CCL2 APP SGCG CHRD IBSP RAD51AP1 FZD1 RORB OMD FGFR1 DBT ATF2 MYH8 ISG15 APEX1 TPX2 CDKN2C KCNJ8 EPHA2 NCAPH CMPK1 HNRNPU TXN2 UQCRQ HADH CENPE MAPK11 CD38 SOX2 ACTN2 YAP1 PDGFA ACTC1 CFD DAPK2 CEBPD HSPE1 KIF11 TNNT2 LPL MAD2L1 CKB SVEP1 COL3A1 ARAF RNASEH2A IL6R CCN4 CDK6 ESPL1 CDCA2 CAVIN2 ACSL1 TNNI2 ECH1 IL11 DGAT1 GSK3B PLPP3 COMP FOXO4 AGPAT3 ITM2B FFAR4 CYBB JUNB F3 TST GADD45A MB PRKACA KLF5 CEBPB SMTN ABLIM1 SALL4 BAMBI IFRD1 WNT11 TNFRSF21 BMPR1A MRPL15 QPCT KIT SMO MYOZ1 CALR TAGLN FOXO3 AK2 PTCD3 GLI1 TMEM64 ATP6AP1 AKT3 BDKRB2 AURKB CCL5 DNAJC13 DCN CKMT2 TIMP1 SPARCL1 DHX9 CHCHD10 MAPK12 CKS2 PPFIA4 TMEM53 GLI2 WNT3A AGA ANGPT1 MRAS HLA-DRA ALCAM IGFBP5 RYR1 UCMA MYOC TOP2A HLA-DRB1 PLIN2 CMBL CITED1 BMP3 SOX12 ALPL LAMA4 ACADM REEP6 CDC45 CCL3 IFNG MYOM1 RAB34 ATL2 SIRT6 CPXM1 SGCA TAP2 VEGFA VEGFC ORM1 SOD2 BMP4 CYP4B1 LOX SPC25 RNASE4 MYL2 PPP1R15B FASLG BMP2 LGALS3 BIRC5 MSI1 SEMA7A PTHLH GSTZ1 LIF SCP2 RRAS2 SLC25A10 PEX14 GDF10 CASQ2 GPD2 CFTR TAP1 BCL2L13 MEF2C MYH11 PRDX4 REST ACTN3 TEAD4 HBEGF STC2 NUF2 TPM2 SUCLG1 TNF SLC19A1 NFE2L2 SMAD3 GPX1 GRPEL1 NOX4 NOS2 MAPRE3 GSTO2 CHUK SND1 PGM1 CIDEA CP HNRNPC FBXO5 STC1 UCP2 SOD1 G3BP2 AREG MYC FAM20C CDC6 IL6ST FERMT2 HLA-DQB2 WNT10B BGLAP SLC66A3 ENPP2 PSMC2 CD44 SLC27A1 ACAA2 VEGFB MMP2 JAG1 RRM2 RANBP3L COL1A1 HDAC4 ADIPOQ MYL3 COQ9 LIMD1 MSX2 NBR1 COL1A2 ATP5PO COX6A2 CCN1 CRAT HLA-C SYNGR2 CHRNA1 DLX5 HLA-DRB5 ELMOD3 SOX9 IL1B DECR1 CD40LG GABBR1 ECHS1 IGFBP1 CLIC1 CEP55 LEF1 BAZ2A SELENOP PTGER3 SPARC PTH1R
